Paper: PMC6857774
Source: Rummagene, which extracts columns of genes from supplementary tables. Genes are given as human symbols even where the study used another organism, and not in the table's order.

Column: mv-v25-756.nxml--Chemokine_pg_ml
Caption: chemokines were statistically significantly elevated in the RVO group compared with the control group (**Table 2**)  Summary of chemokine in the measured vitreousMedianCCL21CXCL13CCL27CXCL5CCL11CCL24CCL26CX3CL1CXCL6GM-CSFCXCL1CXCL2CCL1IFN-γIL-1βIL-2IL-4IL-6IL-8IL-10IL-16CXCL10CXCL11CCL2CCL8CCL7CCL13CCL22MIFCXCL9CCL3CCL15CCL20CCL19CCL23CXCL16CXCL12CCL25TNF-α
Genes (33): CCL1, CCL11, CCL13, CCL15, CCL19, CCL2, CCL20, CCL21, CCL22, CCL23, CCL24, CCL25, CCL26, CCL27, CCL3, CCL7, CCL8, CX3CL1, CXCL1, CXCL10, CXCL11, CXCL12, CXCL13, CXCL16, CXCL2, CXCL5, CXCL6, CXCL9, IL10, IL2, IL4, IL6, MIF
